Paper: PMC11954917
Gene lists read by software from the paper's tables and supplementary files (Rummagene). Names were converted to human gene symbols, whatever the organism studied; row order is not kept.

Column: mmc1.docx-1-Gene
Genes (67): AHSA1 ATP1A1 B2M CALB1 CCK CLDN1 CLDN2 CLDN3 CLDN4 CLDN5 EIF4EBP1 FABP1 FABP2 FABP6 FFAR3 FFAR4 GAPDH GHRL GPX7 GUSB HIF1A HMOX2 HSPA4 IFNG IL10 IL18 IL22 IL4 IL6 JAM3 LBR MUC13 MUC2 NOS2 OCLN PTGES PYY RPS6KB1 RPS7 SLC15A1 SLC1A1 SLC1A4 SLC2A1 SLC2A2 SLC2A5 SLC30A1 SLC34A2 SLC3A1 SLC5A1 SLC5A9 SLC6A19 SLC7A1 SLC7A2 SLC7A5 SLC7A6 SLC7A7 SLC7A9 SOD1 TAS1R1 TAS1R3 TBP TJP1 TLR2 TLR4 VDR XDH YWHAZ
